Paper: PMC2873420
Source: Rummagene, which extracts columns of genes from supplementary tables. Genes are given as human symbols even where the study used another organism, and not in the table's order.

Column: 1471-2148-10-130-S3.XLS-Sheet1-Gene_Name
Caption: were taken from NCBI and used as queries (See accession number in Additional file **3**)  Additional file 3Database information of the IFT genes used as queries. List of IFT genes and their corresponding NCBI accession numbers  Click here for file
Genes (24): BBS2, DYNC2H1, BBS5, BBS7, KIF3A, IFT122, IFT74, BBS1, IFT38, KIF17, IFT20, IFT81, IFT80, WDR35, ARL6, KIF3B, IFT172, WDR19, IFT88, IFT52, IFT57, KIFAP3, TTC8, IFT140
